Paper: PMC3391346
Gene lists read by software from the paper's tables and supplementary files (Rummagene). Names were converted to human gene symbols, whatever the organism studied; row order is not kept.

Column: v1.xml-Table_2-Meta-analysis_p_value
Genes (5): CSK LMAN1L MEGF11 PLCG1 ZHX3
